Paper: PMC12459392
Gene lists read by software from the paper's tables and supplementary files (Rummagene). Names were converted to human gene symbols, whatever the organism studied; row order is not kept.

Column: v1.xml-Table_1-ENSEMBL_id
Genes (67): AKR1C8, ATP5MGL, BRD3OS, CCDC195, CCDC196, CIMIP3, CLDN24, CLDN25, CRIPTO3, DEFB109B, FAM90A10, FAM90A14, FAM90A22, FAM90A23, FAM90A26, FAM90A7, FAM90A8, FAM90A9, GGTLC3, GJE1, GLT6D1, GNG14, GOLGA8F, GOLGA8G, H3Y2, HEPN1, HIGD2B, KHDC1L, KRTAP4-16, LITAFD, MBD3L3, MBD3L4, MBD3L5, MSANTD5, NPIPB2, OCM2, OR10D3, OR2B8, POU5F1B, PRAC2, PRAMEF13, SEC14L6, SLC35G4, SPATA31C1, SPATA31C2, SPDYE11, SPDYE13, SPDYE14, SPDYE15, SPDYE17, SPDYE21, SPDYE8, SPDYE9, SPRR5, SUPT20HL2, TEX13C, TMEM217B, TRIM51G, TRIM64B, TUBA4B, URAD, ZNF487, ZNF593OS, ZNF66, ZNF705B, ZNF727, ZNF735

Column: v1.xml-Table_1-UniProtKBsymbol
Genes (69): AKR1C8, ATP5MGL, BRD3OS, CCDC195, CCDC196, CIMIP3, CLDN24, CLDN25, CRIPTO3, CYP2D7, DEFB109B, FAM90A10, FAM90A14, FAM90A22, FAM90A23, FAM90A26, FAM90A7, FAM90A8, FAM90A9, GGTLC3, GJE1, GLT6D1, GNG14, GOLGA8F, GOLGA8G, H3Y2, HEPN1, HIGD2B, KHDC1L, KRTAP4-16, LITAFD, MBD3L3, MBD3L4, MBD3L5, MSANTD5, NPIPB2, OCM2, OR10D3, OR2B8, POU5F1B, PRAC2, PRAMEF13, SEC14L6, SLC35G4, SPATA31C1, SPATA31C2, SPDYE11, SPDYE13, SPDYE14, SPDYE15, SPDYE17, SPDYE21, SPDYE8, SPDYE9, SPRR5, SUPT20HL2, TEX13C, TMEM217B, TRIM51G, TRIM64B, TUBA4B, URAD, USP17L23, ZNF487, ZNF593OS, ZNF66, ZNF705B, ZNF727, ZNF735
